Paper: PMC7757049
Source: Rummagene, which extracts columns of genes from supplementary tables. Genes are given as human symbols even where the study used another organism, and not in the table's order.

Column: ijbsv17p0236.nxml--Target_gene
Caption: Table **1**  miR-340 Dysregulates in Various Cancers and Their Target GenesLGR5——ZEB1CTNNB1, c-MYCc-MetANXA3RLIP76NT5ENRASCDK6, cyclin-D1, cyclin-D2Bcl-w, Sox2ROCK1SPP1DcR3SKP2JAK1Nrf2EZH2ZNF503CDK4FHL2BAG3NF-κB1STAT3LPAATβGlut1BICD2MDM2SOCS3cyclin G2BMP4
Genes (21): ANXA3, BAG3, BICD2, BMP4, CDK4, EZH2, FHL2, JAK1, LGR5, MDM2, MET, NRAS, NT5E, RALBP1, ROCK1, SKP2, SOCS3, SPP1, STAT3, ZEB1, ZNF503
